Paper: PMC7056729
Source: Rummagene, which extracts columns of genes from supplementary tables. Genes are given as human symbols even where the study used another organism, and not in the table's order.

Column: Table_2.XLSX-DEG_human_TCF7p_vs_TCF7neg-gene
Caption: primary melanoma tumors [publicly available data from Sade-Feldman et al. (16)] (Supplementary Tables 1, **2**)  Click here for additional data file
Genes (678): ABCF2, ABHD10, ABHD14A, ACAP1, ACAT1, ACO2, ACOX3, ACP5, ACTR8, ADGRG1, ADIPOR1, ADK, AFMID, AGAP4, AGBL5, AGK, AHCY, AHNAK, AHSA1, AKT3, ALOX5AP, ANKMY1, ANXA5, AP2A2, APBB3, APH1A, APOBEC3C, APOBEC3D, APOBEC3G, APOL6, APRT, AQR, AREG, ARF1, ARHGEF7, ARID1A, ARMH1, ARMH3, ARPC1A, ASAP1, ATF2, ATIC, ATM, ATOX1, ATP11B, ATP2A2, ATP5MJ, ATP8B4, ATP9B, ATXN7, BACH2, BATF, BBS1, BCAT1, BCL2A1, BCL6, BDH1, BEX3, BHLHE40, BICDL1, BIN2, BNIP3, BOLA2, BOLA2B, BPNT2, BRD2, BTBD9, BTG3, BTLA, BZW1, C14orf119, C1QBP, C5orf24, C9orf72, C9orf78, CALM1, CAMK4, CAPG, CASP1, CAV1, CBLB, CCDC86, CCDC91, CCL3, CCL3L1, CCL3L3, CCL4, CCL4L1, CCL4L2, CCL5, CCND2, CCR1, CCR5, CCR7, CD160, CD28, CD2BP2, CD38, CD48, CD52, CD63, CD72, CDC14A, CDCA7, CDK12, CDK16, CDK2AP2, CDKN2A, CHD7, CHI3L2, CHKB, CHMP4A, CHST12, CIAPIN1, CLDND1, CLEC2B, CLEC2D, CLK1, CLK3, CNOT10, CNP, COMMD4, COPB2, COPS3, COX17, COX7C, COX8A, COXFA4, CPEB4, CPNE8, CREM, CRIM1, CRTAM, CRTAP, CSE1L, CSF1, CSNK2A2, CTDSP2, CTLA4, CTNNA1, CTSA, CTSC, CTSD, CTSW, CUX1, CXCR6, CYBA, CYRIA, CYTIP, DAXX, DAZAP1, DCTN4, DDT, DDX46, DDX47, DENND4A, DGKE, DHPS, DIP2A, DIS3L, DLG1, DMAC1, DMAC2, DNAAF2, DNAAF9, DNAJA1, DNAJB14, DPH2, DUSP4, DUSP5, EEF1B2, EEF1G, EEIG1, EIF2AK1, EIF2D, EIF3D, EIF3E, EIF3F, EIF3L, EIF4B, EIF4E2, ELOVL1, ENTPD1, EPB41, ERCC3, ERP29, ESD, ESYT2, EXOC1, EXOC4, FAHD2B, FAM120B, FAM156B, FAM204A, FAM3C, FAM53B, FARS2, FASLG, FASN, FBL, FBXO32, FBXW5, FIS1, FKBP5, FLOT1, FLYWCH2, FOS, FOSB, FOXO1, FYRD1, FYTTD1, GATA3, GBP1, GBP2, GBP5, GIGYF2, GLDC, GLO1, GLUL, GNG4, GPN1, GPR183, GPX7, GRAMD1B, GRINA, GRPEL1, GTF2F2, GTPBP4, GUCD1, GUF1, GYPC, GZMA, GZMB, GZMH, GZMM, H3-3A, HAGHL, HAUS4, HAUS5, HAVCR2, HDAC6, HEATR5A, HEATR5B, HERPUD1, HIF1A, HINT1, HLA-DQA1, HMGA1, HMGN3, HNRNPH2, HPCAL1, HSD17B10, HSP90B1, HSPBAP1, ICE2, ID2, IFI27L2, IFI6, IFNAR1, IFNG, IFNGR1, IGFBP4, IGFLR1, IL16, IL21R, IL32, IL7R, ING4, INPP5B, INTS11, IRF2BP2, IST1, ITGA1, ITGA2, ITGAX, IVNS1ABP, JAKMIP2, KARS1, KBTBD8, KCMF1, KCTD13, KDM4C, KIR2DL4, KLRG1, KMT5A, LAG3, LAPTM4A, LARP1B, LARP4B, LAYN, LCMT1, LDB1, LEF1, LMBR1L, LPAR6, LPIN2, LRPPRC, LSM4, LSM7, LSP1, LTB, LTBP3, LYPLA1, LYST, MAF, MAML2, MBD2, MBOAT1, MCUB, MDH1, MED14, MED8, METTL15, METTL2A, MGAT4A, MGMT, MICAL1, MLLT10, MPC1, MPST, MRPL10, MRPL14, MRPL22, MRPL45, MRPL47, MRPL53, MRPS21, MSN, MT-CO3, MVB12B, MYC, NCK2, NCR3LG1, NDUFA9, NDUFB4, NDUFC1, NDUFV1, NELFE, NFATC2, NFKBIA, NHP2, NIN, NKG7, NKIRAS2, NMB, NMT1, NOA1, NOC2L, NOL4L, NOSIP, NR1H2, NR3C1, NR4A3, NT5C, NUBP1, NUCB2, NUDC, NUDT21, NUP214, NUP93, OASL, OCIAD2, OGFOD2, OVCA2, OXNAD1, PABPC1, PABPC3, PAF1, PAICS, PARL, PARP1, PARVB, PASK, PAXX, PBX4, PBXIP1, PCMTD2, PCNX2, PDCD4, PDE6D, PDE7A, PDGFD, PDHA1, PEBP1, PECR, PELO, PEX11B, PGAP1, PGLS, PHB2, PHEX, PHF5A, PHLDA1, PIGU, PILRB, PITPNM2, PLEKHA3, PLGLB1, PNPLA6, POFUT1, POLD2, POLR2A, POLR3E, POMP, POP4, PPA1, PPIA, PPIL2, PPME1, PPP2R3C, PRDM1, PRF1, PRKAR1A, PRKDC, PRUNE1, PSME1, PTMS, PTPN6, PTPRJ, PUM1, PYM1, PZP, QSOX1, R3HDM1, RAB33A, RABL2A, RACK1, RAD52, RAP2B, RASA4, RBIS, RBM12, RBM17, RBM18, RBM28, RBM3, RBM33, RBMS1, RCN1, REL, RGS1, RGS10, RHOF, RHOG, RHOT2, RIF1, RIPOR2, RNF146, RNF213, RNGTT, RPAP1, RPL10A, RPL11, RPL13, RPL14, RPL15, RPL17, RPL18, RPL18A, RPL19, RPL21, RPL22, RPL23, RPL23A, RPL24, RPL26, RPL27, RPL27A, RPL28, RPL29, RPL3, RPL30, RPL31, RPL32, RPL35, RPL35A, RPL36, RPL36A, RPL37, RPL37A, RPL38, RPL39, RPL4, RPL5, RPL7, RPL7A, RPL8, RPL9, RPLP0, RPLP1, RPLP2, RPP25L, RPS10, RPS11, RPS12, RPS13, RPS14, RPS15, RPS15A, RPS16, RPS17, RPS18, RPS2, RPS20, RPS21, RPS23, RPS24, RPS25, RPS27A, RPS28, RPS29, RPS3, RPS3A, RPS4X, RPS5, RPS8, RPS9, RPSA, RRAGC, RSL1D1, RTF1, RTF2, RWDD3, S1PR1, SACM1L, SACS, SAFB, SAMSN1, SARDH, SATB1, SAYSD1, SCAMP2, SCML4, SCPEP1, SEC11A, SEC61B, SELENOM, SELL, SERINC5, SERPINB6, SFI1, SFXN2, SH2D1A, SH3BGRL2, SHARPIN, SINHCAF, SIRPG, SKP1, SLA2, SLAMF6, SLC25A25, SLC25A44, SLC25A6, SLC2A3, SLC2A8, SLC35B1, SLC38A2, SLC66A3, SLC71A1, SLC7A5, SMIM20, SMN2, SMYD3, SMYD4, SNAP29, SND1, SNF8, SNX15, SORL1, SPATA13, SPDYE1, SPDYE2B, SPRY2, SPSB3, SRPK2, SRSF4, SRSF5, SSH1, SSR4, STAMBPL1, STIM1, STK4, STOM, SUGP1, SULT1A3, SUPV3L1, SYNE1, SYPL1, SYTL2, SZRD1, TAF11, TAGAP, TAP1, TARBP1, TARS2, TBC1D31, TBC1D8B, TCEAL8, TCF7, TENT2, TENT5C, TEX2, TFE3, THADA, THOC3, THOC7, TIFA, TIMD4, TLE4, TLE5, TMBIM1, TMBIM6, TMEM120A, TMEM120B, TMEM123, TMEM219, TMEM222, TMEM258, TMEM69, TNFAIP8, TNFRSF10B, TNFRSF1B, TNFSF4, TNFSF8, TNIP1, TNRC6B, TNRC6C, TOMM34, TOMM7, TPCN2, TPT1, TRERF1, TREX2, TSPAN14, TSPYL1, TSPYL4, TTC39B, TYK2, UBA52, UBB, UBE2F, UBE3C, UBLCP1, UBR4, UFC1, UFL1, UGCG, UTP20, UXT, VAMP5, VCAM1, VOPP1, VPS37B, VPS45, VWA8, WDR26, WDR33, WSB2, WWTR1, XCL1, XCL2, XPNPEP3, YDJC, YES1, YIPF3, ZBP1, ZC3H12C, ZFTRAF1, ZNF138, ZNF217, ZNF32, ZNF326, ZNF468, ZNF683, ZNF770, ZNG1B, ZNG1E, ZNHIT3
